Paper: PMC10317977
Source: Rummagene, which extracts columns of genes from supplementary tables. Genes are given as human symbols even where the study used another organism, and not in the table's order.

Column: 41698_2023_409_MOESM2_ESM.docx-1-Gene
Caption: In total, **1**  Supplementary Information
Genes (9): ARID1A ATM ATR BRCA1 BRCA2 KRAS MSH3 PARP1 TP53
